Paper: PMC6279052
Source: Rummagene, which extracts columns of genes from supplementary tables. Genes are given as human symbols even where the study used another organism, and not in the table's order.

Column: pone.0207799.s002.xlsx-genelist86-Immune_genes_involved_in_breast_cancer_anti-tumor_response_and_immune_evasion_identified_from_literature
Caption: destruction, a list of 86 genes was generated manually based on the available literature (**S2 File**)  Immune gene lists and the number of patients and genes in the identified clusters.(XLSX)  Click here for additional data file
Genes (78): GZMB, RAG1, TRD, SERPINB9, CCL22, TAP1, MT-CO2, ITK, JAK1, TRG, ARG1, IDO1, NCAM1, TNFRSF10D, CD40LG, IL15, PTPRC, MADCAM1, TNFRSF9, PSMB9, IL13, MYD88, CD28, B2M, IL10, FOXP3, NOS1, NOS2, HLA-A, TRB, RAG2, TLR4, HRAS, TNFRSF1A, PSMB8, CD80, HLA-B, CD3E, JAK2, LGALS1, ZAP70, TNF, HMGB1, KRAS, ICAM1, TNFSF10, CD3G, CFLAR, TNFRSF4, TNFRSF10A, PRF1, TP53, IL4, IRF1, TNFRSF18, KLRD1, CD40, TNFRSF11B, CD3D, TNFSF4, CSF2, FAS, CTLA4, FASLG, CD274, SELP, TAP2, IL5, TRA, EBAG9, TNFRSF10C, IL2, NRAS, SELE, ARG2, TAPBP, GZMA, CD86

Column: pone.0207799.s002.xlsx-genelist1356-Full_list_of_immune-related_genes_after_checking_for_protein-protein_interaction
Genes (1340): RAD23A, RAC3, TP73, MTCH2, AKT1, HABP4, PTTG1, SH3BP2, RABAC1, BTK, CTNNA2, DHCR24, MYO15A, NDUFS3, HNF1A, PINK1, RPS20, NDUFB3, PRKRA, HLA-C, FKBP3, FCGR3A, DAPK1, KLRC1, PIAS1, LTBP1, CASP7, PARP1, RACK1, SKAP2, PRLR, DNMT1, TICAM1, TUBB6, ITK, PTPRC, GANAB, SYNGAP1, CHEK1, SLC25A12, SP3, FAF2, HOXD3, L3MBTL1, SUMO1, PLAUR, KAT5, RHOA, CNP, SERPING1, PSMB10, CD4, CD24, SNAI1, SRGAP3, IKZF4, TEC, PPP1R13L, SMAD1, IL4R, ABL1, NDUFS1, CCAR1, POTEF, SOX4, LAMP2, MEOX2, CD40LG, COP1, TOP1, SLC38A4, OTUB1, SNCAIP, FKBP1A, BAX, PIN1, CDK1, CCNA2, PTK2B, TNFSF11, EEF2, PTGS2, NDUFB8, DCTN2, MIA, UHRF2, FBXO4, HDAC2, THBS1, FASLG, THAP12, PTAFR, TUBB1, MED12, GEMIN4, HGF, ERBB2, LYN, CCNG1, LY96, TP53BP1, HSPA5, PSMB4, ARHGEF1, SH3KBP1, KLRD1, TUBA1A, COPS2, TNFRSF10B, NUCLEOLIN, BCAP31, UBE2N, NPM1, KIAA1191, AURKB, NEFL, WAS, CHUK, HLA-B, TJP3, DYNLL2, PTPN1, AP2A1, NOS1AP, PIP4K2B, THY1, WWOX, NANOS2, CHCHD3, AIMP2, CD79A, BCAS1, ITSN2, IL33R, MDH1, ERBIN, VASN, STX1A, BCL10, HDAC1, FNTA, TADA1, RASSF2, TOP2A, HMGB1, KCNH8, CTBP1, SLC6A20, SIGIRR, MAP1LC3A, FYB1, ZNF367, POLA1, OPA1, BMX, S100A4, MTA2, AP1B1, HSP90AB1, ING3, SLAMF1, FCGR3B, MAP9, COPS5, CXCR4, MED16, PML, DMP1, GET4, IRF9, COX6B1, PRDM2, H2BC21, ATP5PD, CLSTN1, POLR1G, ING2, POLR1A, CDC42EP2, PHB2, SEPTIN4, IL6ST, GABARAPL1, RYBP, GLUL, SMN1, TBK1, TRAF4, CUL5, ERLIN2, PZP, AFDN, RGL1, HSPB1, LMNA, LTB, TNFRSF10C, TAF1C, PTPN22, PLK1, CDK2, DYRK1A, KPNB1, PLCG1, CAMK2B, HSPB8, ERBB4, CASP2, NDUFB11, TLR5, RASIP1, YWHAE, SH3PXD2B, AURKA, PTGS1, SIN3B, MAP1B, HDAC7, LGALS1, ARHGAP15, USP29, REXO2, ICAM5, MAP1A, BRF1, PLD1, TSHR, PSME2, HSPA4, PTPRCAP, SLC25A13, SRCAP, RALA, AREG, VAPA, CASKIN1, CSNK1D, CALR, RNASE1, CHEK2, CDK5, PARD6A, PIK3R2, MSL2, PLAT, HDAC6, EZR, PSMC5, JAK2, COPS7A, CCR4, BAK1, PPP1R13B, TINAGL1, SNX17, PIK3R1, TTK, PSMA1, FBXO42, DPP4, IL9R, SIT1, HNF4A, PSMA7, LRR1, SYP, WDR5, RAB8A, SIAH2, ERCC6, CANX, PLCB2, CRYAB, BRAP, FBF1, JAK1, ANKRD2, TNIP1, RIN1, RANBP2, TLR3, TNFSF15, NDUFA2, CSN3, ERCC2, RASSF3, NR3C1, SH3GL3, FMOD, BRSK1, HMGA1, HDAC5, MPDZ, IFNAR2, NOL3, SKI, GAPDH, MAPK14, SIRT1, PIK3CD, MMP7, ERCC3, MAD1L1, IRF1, PRAM1, PGR, THRA, TAF5, IL10RA, MAFK, SAMSN1, CUL9, VDAC1, SPN, PSME1, PLAU, CCDC8, LGALS3BP, ZDHHC23, PACSIN2, CD3E, TRIM54, UBE2H, BAG6, SPIN1, APOA1, S100B, RCHY1, HERPUD1, NFATC1, MMP2, XPA, IL2RA, SMYD2, YBX1, MNAT1, SELENOP, FAIM2, UBR5, SUPV3L1, ARHGAP9, EPB42, PTPN6, PHF20, KEAP1, TOR1A, GBA1, TAB2, TRIM39, TUBB, SHBG, INSR, KHDRBS1, PSMB8, H3C14, VRK1, CALM1, ANK2, DMTF1, MAPK10, PLAGL1, MTA1, TRIM3, TANK, CUL7, SRI, TRAF3IP2, TRIM25, IRAK4, CABLES2, EGR1, RASGRF2, FGFR1, CAV1, BRPF1, CSF2, TNFRSF4, RAG2, PIK3CA, XPC, TNFRSF10A, BGN, GPS1, NDUFV1, ELL, ARIH2, HOXD10, MAP3K5, UCHL5, HTT, TNFRSF1A, SLC19A1, ANG, SFN, RAD23B, PPP1CC, TLE5, TOMM40, RNF34, CAMK2A, CCNI, EP400, TNFRSF1B, HIPK1, SIAH1, CBLC, TNFRSF9, TNFSF10, IL21R, BACH1, TAF1A, NCK2, USP7, PTPA, POU2F1, NOS2, TYROBP, CREB1, CNOT6, MYH10, CSF2RA, LRRC23, EWSR1, STXBP1, SRGN, NDUFA10, MAVS, NDUFS7, DERL1, CASP8, ICAM1, CD86, DAB2IP, ECSIT, JAK3, DGKZ, MKRN1, TUBA4A, SPTB, LTA, PADI4, REPS1, TRIB3, AGXT, ITGB2, G6PD, NOTCH1, BRCA2, IKZF3, RBX1, APEX1, CSF2RB, BCL2L1, BRCA1, TAPBP, COG6, PSMB1, LMAN1, STAT1, PDCD1LG2, MAP7D1, NANOS1, NEDD4, PSMA6, CDC14B, ZMYND11, DYNLL1, MUL1, SNCA, UBE3A, NDUFB7, ATP6V1B2, VPS28, DNAJA3, SYT2, UQCRC2, NCK1, PDCD6, KAT6A, TAP2, TP53INP1, CDK9, TPT1, PRKCB, CD80, MS4A1, DBNL, CD22, STAP2, NCKIPSD, TFAP2A, COX5B, PPIA, PRKN, TRIM21, EPOR, HDAC4, LRRFIP1, APEX2, TUB, IARS1, TGM1, CCNH, SMAD3, KLRC3, NR4A1, EMC4, HLA-G, ZNF668, PLK3, ACP1, BMP1, BRAF, SUPT3H, TRPC4, NUMB, RPS10, ZMIZ2, CASP8AP2, SH3RF2, NDUFB10, ING1, NDUFA5, YWHAQ, NOD1, HOXD9, PELI1, SEC14L3, IRS2, TRIAP1, CTNND1, SPRY2, XRCC1, CTLA4, PSMC3, STAT5A, MADCAM1, TDG, STAT3, SHARPIN, SAP30, MSH2, MMP9, GZMA, TRAP1, FYN, CEBPZ, SRCIN1, ING5, RPL23, FLII, TAC4, SKAP1, RPS7, PSME3, LCK, CACNB3, SP1, SYVN1, PLK2, FBXO45, SNX33, SMARCA4, UTP14A, SEL1L, STARD7, IRAK2, EHMT1, CUL3, PPARA, TUBB3, MED17, KCNAB1, RNF10, GZMB, RNF216, ACTA1, TOMM22, TFAM, NDUFA12, PXDN, IL1RAP, ZBTB7A, CUL1, MPP2, BAD, SMARCD1, PSMA4, ABL2, MAP3K1, IL4, ATG3, APTX, ATM, ITPK1, CD38, POLDIP3, CCL22, ABCB1, RRM2B, CD40, RNF128, ZNF148, TNFRSF10D, NF1, ATF3, NPPC, IRF7, BCL2, GRAP2, SAMM50, ENPP1, IKBKE, MGST3, TAT, MEF2D, IRAK1, MS4A2, MAPK3, GAB2, TAF9, HECW1, HRAS, PRKCD, DEDD2, UBE2D2, IRF5, NDUFB4, SARM1, RASA1, AGO4, PAEP, NTM, WRN, CDKN1B, LRRFIP2, GTF2H1, H2AC20, UQCRQ, TP63, KIT, COX7A2L, MAGEA4, HIF1A, ATR, AP2M1, LGALS3, POR, TFAP2C, IKBKG, HNRNPA2B1, SPTBN1, SOD2, CD1D, NCOA3, HOXD11, CHD8, SNX18, SNX9, RALGDS, GRK6, FOXP3, NCOA1, BMI1, CAPZA2, MAGEA2, USP4, SHB, B2M, APCS, CSN2, FCRL3, FGR, MAP3K7, HFE, SPI1, UBE4B, TRIM69, TBP, POU5F1, HECA, HLA-A, PCNA, FBXW11, SERBP1, MEN1, TYK2, CD247, SLC6A3, UBD, MDC1, ARL3, CD7, TOLLIP, PLAAT4, RNF43, GRK1, CCR5, ATP6V0A1, HSPB6, SHOC2, IL2RB, AMFR, EPS8L3, PTPRZ1, CYC1, SYK, ADAP2, TAF1, TRIM27, PRMT5, RMDN3, HNRNPD, TRPC1, CDC42, BANP, STK11, TRRAP, CDK8, SLC25A1, USP19, TP53BP2, SPSB1, RAC2, RB1, DEDD, ARG1, UBE2J1, CLIP3, NDUFA6, ARRB1, APOH, HK1, RNF2, DCN, NCF1, EPS15, NSMAF, COX6C, CSF3R, SPTAN1, STAM2, S100A9, IL2, CDC42EP3, SET, SPNS1, SPTA1, MARCHF8, TRPC4AP, FADD, FBXO11, DLG2, OPCML, TRAF2, VDR, RAB3A, VPS52, ACVRL1, ACTG1, PRMT3, ARPP19, BARD1, EIF2AK2, FCN1, IRS1, TRAF6, BRD1, RFC1, TLR4, CD3G, SLC1A3, ZHX2, PSMD4, KALRN, SLC6A2, EIF3I, PLG, TSC22D1, TGFBRAP1, AGTR1, MAP3K8, KRAS, MAP2, MAGEH1, FN1, MYOC, MECP2, PSMB6, EHMT2, HOXB3, EPHA3, HSP90AA1, SPSB4, PPP1CA, GRB2, MUC16, MAP4, SLA, ITGB7, ATP6V1A, ITGAL, UCHL1, DAP3, NOTCH4, SNRPE, HDAC9, CAMK2D, PAK3, LATS2, GABBR1, BIRC3, PSMB5, NQO2, POMP, RPL26, ARHGDIA, PARK7, ARID3A, SDC2, SLC25A22, RFFL, RAG1, MAGEA1, SKP2, GTF2I, TNF, NDUFS5, HOXC6, RNF135, KMT2E, C6orf89, PTPN11, IRF8, PUM2, GRB10, MYL12B, DHFR, CSNK1A1, NDN, GNL3L, VDAC3, DNAJC5, SMURF1, MARK1, CCK, ATP5MK, NCOA6, KCNAB2, TP53, MAP6, PDCD5, IL12RB2, SRC, PRKDC, ACTR1A, SELP, BDKRB2, TADA3, IKBKB, PPARGC1A, RIPK1, HUWE1, SETD2, NCAN, AGAP2, ATP5PB, PAG1, ATAT1, GP1BA, PSMD1, CD274, SIVA1, KIR3DL2, IL2RG, COPS3, COPG1, LSAMP, UBE2M, CDS1, SORBS3, NOC2L, RPL5, TARP, EGFR, MYC, NR0B2, ZMIZ1, USP9X, IBTK, VCAM1, BAG1, ETS2, SOCS3, TRAM1, BTRC, TRAT1, UBE2B, SRGAP2, DNAJB1, FAS, NDUFA8, SP2, AR, BIRC2, DNMBP, SULT1A2, SHC1, PDZD2, PHF1, IMMT, USO1, GLG1, RASD1, KAT7, MIF, CD2AP, SMARCC1, USP10, RAF1, MBD4, SEPTIN6, RAP1GDS1, TAF10, GRK5, SLA2, YWHAG, SEC61A1, DLG4, SMAD2, GNB2, AGT, POLR2A, EP300, H4C16, CRADD, ELK1, BAG4, COPB1, MARCHF1, LACTB, SEPSECS, PHB1, NDUFA13, CD14, HOXB1, GNL3, MAGED2, NFATC2, FNBP1, KLRC2, ETS1, PTEN, YWHAZ, RNF31, SIN3A, HCK, REL, BRIP1, TNFSF14, H3C1, UQCRFS1, GRAP, CSNK2A1, RAB5A, PDE6D, TADA2A, ALDOA, ITSN1, SLC6A4, HPR, H1-1, CD5, PSEN1, NCAM1, GOLGA2, ITGAM, IRAK3, RAD51, BAIAP2L1, BST2, TRAF3, VTN, DUSP14, NIT2, PPP4C, TNFRSF13B, IL5RA, STAM, YES1, G3BP2, THRAP3, KPNA2, SOS1, RB1CC1, PRF1, TRIM28, RASSF1, RNF115, CTNNB1, HBS1L, PSMB7, HIPK2, CD2, NUB1, MACC1, NDUFS2, RARA, TPPP, SMARCB1, SIRPA, TNFSF13, CUL4A, CD44, ELOC, UQCR10, HSPA8, NHERF1, NABP2, CYP19A1, VDAC2, STAT5B, KAT2B, RPL11, MDM2, MAP3K14, SH2B2, UQCRC1, IFNGR2, SNIP1, GSK3B, CBX4, MAPK9, TDP2, KMT2A, MED24, NDUFV2, NDUFA11, HSPA1A, CDKN2A, TOPORS, RASGRF1, TNFAIP3, TRPC5, GNAO1, KAT8, SETD7, NDUFC2, TAF5L, RIPK2, SRSF1, SOCS1, HSPB2, SERPINH1, GNB1, UBE2A, TXNRD1, PDLIM7, SELPLG, RGL2, COX6A1, MDM4, RALBP1, HIPK3, MADD, ELP2, NDUFS8, CD28, PEX2, ARHGEF7, CDK7, ZBTB2, RFWD3, TIRAP, DDB1, PDIA2, ENSA, SENP3, SH2B1, RELA, TLN1, TLR1, GPS2, GHR, MED21, NFKBIA, UIMC1, ZAP70, H3-4, FAF1, MARK2, TICAM2, PCGF3, COL2A1, DCAF1, CISH, H3-3A, CARM1, NFYB, SNTA1, DLGAP3, THRB, TNFRSF11B, HECTD3, ATP5F1C, IGF1R, MYO5A, WT1, ETHE1, EFEMP2, PABPC1, ZNF395, SYN1, SH3PXD2A, NFKB1, LRRK2, KCNA3, H1-5, PRMT1, OSTF1, MDK, HSPA9, HOXD8, CD8A, CLTC, TMED9, ITCH, SLC25A3, HECW2, LILRB1, RIMBP3C, TAB1, VCAN, IL1R1, DEAF1, CHD3, KAT2A, ZNF420, MAPK8, YY1, CNTN1, UQCRB, SNCB, IFNGR1, TLR2, AP2B1, TUBA1B, CSTA, CABLES1, IL5, INA, RGL4, IVNS1ABP, HTR2A, CSNK2A2, RBBP5, MUC1, MED14, NDUFB5, UBL4A, TRIM24, CACNB4, E4F1, COX5A, PSMA2, UBC, USP2, AGO2, VHL, COX7A2, C6, PSMA3, CD3D, DOK1, TMOD2, ARID1A, SPSB2, RNF20, RBCK1, MAPT, PRKD1, PSMD10, H2AX, PRKCSH, LCP2, VRK2, DOCK4, MSN, TEP1, DAXX, KPNA1, ACTR1B, HLA-E, XRCC5, ALK, METAP1, METAP2, VCP, PXN, TWIST1, CTDP1, MED1, DAND5, HSPA1B, NQO1, KDM4D, SMAD7, LAT, SLC25A11, HGS, TLE1, SELE, TAF6, MAP2K1, HNRNPK, RABGEF1, CD79B, NDUFA9, DTL, ACTB, SNRPB, NDUFB9, SEMA4D, DGKA, SNAP91, ING4, IFI16, ASB2, PSMB9, AXIN1, CDC14A, LLGL1, MTOR, PDIA3, ELAVL1, TTC1, BID, MSH6, STUB1, MAPK1, PIK3CG, RRM2, TRAF1, TOP2B, HEXIM1, KDM1A, SEC14L2, RASSF5, FASN, BLM, RHEB, APP, CASP3, ERCC8, MYD88, LNX1, NCOR1, HNRNPH2, G3BP1, USP32, TIAM1, NRAS, UBE4A, SRGAP1, TAF1B, KRIT1, ESR1, NOS1, AP1M1, IL13, PTPN12, SLC1A2, MPP4, TLR9, USP42, HDC, TP53RK, PSMD2, KMT5A, XRCC6, HMGB2, PTPN13, GTF2A1, CTSC, TAP1, TRAF5, TRADD, SERPINB9, TNFRSF18, LILRB2, BRCC3, HLA-DRB1, CRK, IL27RA, RING1, CTCF, VAPB, BABAM2, CFLAR, PIAS2, NDUFS4, CDC42SE1, RPA1, RAC1, TSG101, LGALS2, CNTRL, CD47, PRKCZ, CBLB, IL10, GPSM2, CBL, TXN, TFDP1, SELL, EEF1A1, PSMB3, PTK2, STAT6, RIPK3, NFYA, PPP2R1B, ACTL6A, VAV1, ATP6V0D1, NUP35, SMAD6, UBE2I, CDKN1A, CREBBP, KPNA4, CASP10, SUPT7L, NDUFB6, H2AC21, BAG5, RPS3, SQSTM1, PPP2R5A

Column: pone.0207799.s008.xlsx-Sheet1-Unnamed_2
Caption: that evasion genes may not be powerful in terms of identifying patients’ evasion mechanisms. **S8 File**  Identified biomarkers using the classification tree.(XLSX)  Click here for additional data file
Genes (11): ABCB1, G6PD, DCN, ESR1, CCR5, LCK, SELP, BAX, CD40LG, IL2RG, CD3G

Column: pone.0207799.s006.xlsx-Cluster1-Gene; pone.0207799.s006.xlsx-Cluster2-Gene; pone.0207799.s006.xlsx-Cluster3-Gene; pone.0207799.s006.xlsx-Cluster4-Gene; pone.0207799.s006.xlsx-Cluster5-Gene; and 3 more
Caption: categorized the genes into different groups based on their role in the cancer-immunity cycle (**S6 File**)  Categorized gene expression results into the different steps of the cancer-immunity cycle and different immune evasion mechanisms.(XLSX)  Click here for additional data file
Genes (52): FASLG, TAP2, ZAP70, CD86, ITGB2, VCAM1, KIR3DL2, TRAF1, TNFAIP3, FOXP3, B2M, IL10RA, PSMB9, PRF1, KLRD1, HLA-DRB1, GZMA, PDCD1LG2, TUBA4A, HLA-A, CALR, CD80, ITGB7, FAS, HLA-E, GZMB, CTLA4, BID, ICAM1, SELL, IL10, CD274, TNFRSF9, SELP, CASP10, CD4, HLA-B, CCL22, SERPINB9, SELPLG, BAK1, TNFRSF10D, THY1, TUBB3, CD8A, CCR4, ITK, ITGAL, BAX, TAP1, PSMB8, BIRC3
